Paper: PMC9250878
Source: Rummagene, which extracts columns of genes from supplementary tables. Genes are given as human symbols even where the study used another organism, and not in the table's order.

Column: jbc-25-178-s002.xls-MDA231_No_drug-Unnamed_1; jbc-25-178-s002.xls-MDA468_No_drug-Gene; jbc-25-178-s001.xls-MDA231_Paclitaxel-Gene; jbc-25-178-s001.xls-MDA468_Paclitaxel-Gene
Caption: with only the ATR gene overlapping between the two cell types (Supplementary Figure 1A, **Supplementary Table 2**)  Supplementary Table 2List of genes represented by the Venn diagrams
Genes (761): IKBKE TJP2 MEX3B RIPK1 MARK3 CSNK1G1 MAP3K2 PHKA2 MARK4 PRKAR2A TTK PFKFB2 CSNK2A1 MAP3K20 AK9 CDK9 NEK5 MORN2 DLG1 PIP4K2C TYK2 TRIM24 GSAP STKLD1 PIKFYVE NEK9 ULK1 DYRK4 NTRK2 CDKL5 CAMKK2 DGKD LMTK1 STK3 GUCY2C STK31 PXK DYRK1B TLK1 MST1R SIK3 TAOK3 MAP2K5 DGKI PRKCZ PIP5K1C CDK11B FGR FGFR3 WEE1 LIMK2 PLXNA3 COQ8A DCLK1 TPK1 CKM CSNK1E YES1 WNK4 BMPR1B ACVR1 PFKL TTN PDK2 SBK3 MAP4K4 PTK6 PGK2 PRPS2 AK2 PRKD3 GK2 TNNI3K CKB EPHB3 PIK3R3 PFKFB4 AGK ITK OXSR1 CDKL3 MAPK10 FLT3 MELK STK11 MTOR TRIO MAPK11 RNASEL GRK5 BMP2K SH3BP4 CDK12 TEX14 ERN1 RIOK1 FASTKD2 TRIB2 CHKA PANK4 PLK5 BMPR1A GUCY2F MAPK14 LAMTOR3 EIF2AK1 PBK PRKAR1A PFKP TAB1 CDK15 PKN3 PDPK1 EPHA2 BLK EIF2AK3 AKT3 IGFN1 MPP4 ATM MPP7 MAST4 CDC42BPB PSKH2 FXN C8orf44-SGK3 EPHA1 FASTK MAPK7 RPS6KA1 ALK PLK2 GNE SRPK1 PRKACB EIF2AK4 DCLK3 XYLB CDK17 TSSK2 MAP3K10 PKD1 CAD PRKCA BRAF LRRK1 MAP3K13 GAK NRK PIK3CB DYRK3 NADK2 CAMK2B TRRAP SRPK2 PIP5KL1 TSSK6 SBK2 CHEK2 NLK CIT KSR1 MAST3 CSNK1A1L CHUK NUP62 MAP2K7 STK25 ERBB2 NMRK1 PRKAR2B PIK3R1 HK1 VRK1 TRPM6 PRKACG MOK SPEG PRKCD GSK3A DGKQ STK17A FLT4 ERBB4 MPP2 CASK ABL2 HK3 TXK CMPK1 PIK3C2B TGFBR1 CDK11A PASK PKMYT1 MAGI1 NME5 TAF9 PRKCG PIK3CA AKT2 PRKAA2 TRIB1 MYLK CSK TWF2 LTK MUSK PTK2 JAK3 BCR EPHB1 PDGFRA MAPK8 BRD2 CRKL IGF1R DGKB RPS6KB2 TESK1 MKNK1 ROS1 FGGY CDK6 RFK BRSK1 ACVR1C CLK3 EPHA8 INSRR HSPB8 AMHR2 SBK1 MAP3K14 BMPR2 PRKCE CDKL2 CDK18 DGKE STK32C PKD2 DDR1 PAN3 PRKRA TK1 PNKP MKNK2 FCSK EPHA6 STK33 RAF1 PRPS1 TNIK EEF2K ARSG NME6 STK39 GALK1 ULK3 PANK3 FYN PRKD1 PAK1 CLP1 GTF2H1 PRKG1 MAST1 MAP3K4 PTK2B CSNK1G2 LMTK3 CDK1 TBK1 NOL9 CDK19 PDK4 TTBK2 ARAF PLXNA4 MAP3K3 ILK FN3K RIOK2 DAPK1 PRKAG1 OBSCN HASPIN MAPKAPK2 HIPK4 TAOK2 LYN ATMIN PDIK1L BMX TK2 IDNK FLT1 PFKM MAP3K8 MAPK1 EPHB6 CSNK1A1 PAK6 CKS2 DOLK STK36 CLK1 MYLK4 CAMK1D MAP3K19 ACVR2B MAP3K1 CSF1R HUNK BRD3 MPP1 SCYL1 BCKDK PEAK1 PRPS1L1 TSSK3 EXOSC10 STK35 ERN2 PTK7 SH3BP5L NEK6 NADK NEK3 STK32B RBKS CKMT2 RPS6KC1 CDK10 PIK3C2A MAPK3 PHKB PRKX GRK2 PKDCC DGKG PSKH1 UHMK1 FER OSR1 HCK MAP3K7 MAP2K3 LRGUK PIK3R5 PIK3CD ETNK2 PRAG1 GRK7 SNX16 NME7 PIM2 MYLK3 BRSK2 PIK3C2G CDK5R1 SRM CDKL1 IKBKB PAK5 SRMS CDK20 PI4KB PIM3 ADPGK RPS6KA4 ATP23 MAPK4 PINK1 BUB1B TYRO3 STK10 FASTKD5 MVK MAPK9 AK8 PIM1 TGFBR2 BUB1 MAP2K6 ROCK2 AXL PAK4 PAK2 IRAK2 PANK2 MST1 EGFR STK17B NME8 KALRN LATS1 AK4 LATS2 ITPKB TGFBR3 ERBB3 TAOK1 TKFC ROCK1 MAP3K15 SEPHS2 GK GK5 MAP4K5 EPHA7 FN3KRP PRKCB NEK7 BAZ1B SLK PRKAR1B PI4KA CMPK2 MAPKAPK3 ANKK1 ALPK2 SIK2 RPS6KA6 TSSK4 RIPK3 CDK2 PACSIN1 MAP3K12 NRBP1 NTPCR SNRK TEK CKMT1A PLK4 FRK TNK2 PRKCQ CROT CCL2 WNK2 EPHA5 SRC MARK2 PKN1 PDGFRB PI4K2A TIE1 WNK3 GRK4 N4BP2 STK40 RIOK3 PIP5K1B MATK MAGI3 PAPSS2 SMG1 GUCY2D CAMKK1 TESK2 MAPK12 ALPK3 GRK6 MYLK2 FPGT-TNNI3K EIF2AK2 MAPK13 MINK1 LRRK2 MARK1 TPR NME1 LIMK1 PKM PKN2 TRIB3 STK4 ULK2 AURKA FGFRL1 SYK EPHA3 KIT UCK1 POMK FGFR4 PGK1 GSK3B ITPKA FGFR2 PI4K2B STK38L NMRK2 PRKCI CAMK2D KDR MYO3B RPS6KB1 PDK1 PAPSS1 IP6K3 PHKA1 TNK1 RPS6KL1 EPHA4 SH3BP5 DYRK2 RET RAB11FIP5 CSNK2B CHKB CAMKV DGUOK EPHB2 PRKAG3 UCKL1 ITPK1 MET DGKH VRK2 PIK3CG TP53RK AKT1 STK32A CARD11 STYK1 CDK3 ADCK5 PDXK RYK CPNE3 CAMK2G RIPK4 CDC42BPA SHPK PRKG2 HKDC1 CDK13 CDK5 AK5 TSSK1B SPHK2 MAP3K6 CERK PKLR MAST2 DCAKD SIK1 CLK4 GLYCTK FASTKD1 PIP5K1A NME9 PNCK PCK1 GALK2 HIPK2 DGKK SGK3 ADCK1 SPHK1 PRKAB2 DCK IP6K1 INSR TRIM33 MOS TRPM7 MERTK TTBK1 CDKL4 TBCK MORN1 CERT1 SGK2 NME4 MAP2K4 CAMK1 FASTKD4 PRKACA GUK1 IRAK1 PFKFB1 TPD52L3 NUAK2 DGKZ ABL1 PMVK MLKL CDK14 CALM1 CDC7 ACVR2A BRD4 MAP4K1 WHR1 AAK1 NIM1K PFKFB3 CD2 ACVR1B DCLK2 DTYMK NME2 SCYL3 MASTL JAK2 TEC CSNK2A2 MAPKAPK5 DMPK FASTKD3 MAP4K3 PIK3R4 PANK1 STK24 GRK3 TLK2 RIPK2 PALS1 ADCK2 BRDT NEK4 KSR2 AK1 RP2 ADK MAP2K2 STK26 CAMK2A HK2 NEK2 HIPK1 NPR2 SRPK3 IPMK DSTYK LMTK2 CIB4 ULK4 SCYL2 DGKA NTRK3 NAGK CKMT1B IPPK CDK16 NRBP2 CDC42BPG NME1-NME2 MAK SLAMF6 CSNK1D PIK3C3 PRKAA1 PHKG2 UCK2 HIPK3 CHEK1 DLG3 PCK2 CERKL CALM3 KHK NUAK1 EPHA10 PIP4K2A WNK1 PLK3 BTK PRP4K PGM2L1 NEK8 ALPK1 JAK1 NPR1 ROR2 STK16 PRKD2 CAMK1G NTRK1 PLAU MYO3A FES PRKCH ALDH18A1 MAP2K1 PLK1 DAPK3 CDK7 CAMK4 AK3 CILK1 TRIM27 CKS1B RPS6KA3 SGK1 NEK10 WEE2 PDK3 ACVRL1 PIP4K2B MYT1 RPS6KA5 ATR PAK3 ZAP70 PRKDC TWF1 NEK11 MAP3K9 LCK C17orf75 NEK1 CDK4 RSKR DYRK1A IRAK3 NME3 FGFR1 MAP3K11 GCK MAP3K5 RPS6KA2 ITPKC MAP4K2 COASY PPIP5K1 PRKAG2 IRAK4 TAF1 AURKB PPIP5K2 STRADB AK7 PHKG1 EPHB4 ACTR2 ROR1 DDR2 PRKAB1 ABCC1 MAPK15 IP6K2 ETNK1 PDGFRL DAPK2 CLK2 VRK3 HUS1 AURKC LRPPRC STRADA MAPK6 CSNK1G3 TAF1L TRIM28 CIB1 COQ8B MPP3

Column: jbc-25-178-s002.xls-No_drug_gene_list-MDA-MB-468
Caption: with only the ATR gene overlapping between the two cell types (Supplementary Figure 1A, **Supplementary Table 2**)  Supplementary Table 2List of genes represented by the Venn diagrams
Genes (94): TTK BUB1B PGK1 RIOK1 MAPK14 TAF1 TRIM28 CDK9 CLP1 TRRAP BRD4 PIK3C3 CDK11B PIP5KL1 PIK3R4 TRPM7 HK2 MTOR CMPK1 CKS2 FASTKD5 ATR PKMYT1 ACTR2 CHKA SMG1 CDK7 CDK11A CDC7 AKT2 PDPK1 AK2 BUB1 MARK2 LAMTOR3 MST1 FXN ITPK1 PI4KA OXSR1 CDK1 EGFR NME6 IPPK PMVK CLK2 TP53RK NEK2 HUS1 FASTKD4 VRK1 CHEK1 DTYMK RFK CDK2 DOLK ITPKA GTF2H1 LCK PLK4 CDK12 LRPPRC CSNK2A1 CSNK2B RIOK2 GRK2 CIT CDK10 EXOSC10 AURKB GUK1 ILK BRD2 CSNK1A1 PHKG1 TPK1 COASY MVK CAD PKM MAST1 PNKP SEPHS2 CKS1B FN3K AK4 PIKFYVE IPMK PRKDC PAK2 MASTL NOL9 ROR1 PDXK

Column: jbc-25-178-s001.xls-jbc-25-178-s001-Supplementary_Table_1_List_of_genes_derived_from_the_CRISPR_Cas9_library_screenings
Caption: by more than half after treatment with PTX compared with vehicle treatment (Figure 1B, **Supplementary Table 1**)  Supplementary Table 1List of genes derived from the CRISPR/Cas9 library screenings
Genes (28): CHEK1 CDK12 PIKFYVE PLK4 BUB1B CDK1 PKM TPR PLK1 AURKB PGK1 TTK SMG1 WEE1 TAF1 CKS1B DTYMK PIK3C3 CMPK1 CDK9 GAK COASY CDK11B CSNK2B IPPK CDC7 CDK11A AURKA

Column: jbc-25-178-s001.xls-Paclitaxel_gene_list-MDA-MB-231
Caption: by more than half after treatment with PTX compared with vehicle treatment (Figure 1B, **Supplementary Table 1**)  Supplementary Table 1List of genes derived from the CRISPR/Cas9 library screenings
Genes (48): GSK3A VRK1 BUB1B CDK1 DTYMK N4BP2 CDK11A BUB1 CDC7 IPPK ATR PMVK AURKA CSNK2A1 WEE1 CHEK1 DDR2 CSNK2B NADK RFK SMG1 PKM CKS1B GAK CAD PLK4 CDK11B COASY PGK1 TRPM7 TPR PLK1 CDK12 PI4KA CDK9 CMPK1 MAP3K7 HUS1 PIKFYVE AURKB SEPHS2 ITPK1 TTK CLP1 MVK TAF1 PIK3C3 GUK1

Column: jbc-25-178-s001.xls-Paclitaxel_gene_list-MDA-MB-468
Caption: by more than half after treatment with PTX compared with vehicle treatment (Figure 1B, **Supplementary Table 1**)  Supplementary Table 1List of genes derived from the CRISPR/Cas9 library screenings
Genes (87): PI4KB CDK11A MPP3 EGFR NEK8 CALM1 CD2 TTK CMPK1 PIK3R3 CSNK1G2 TAF1 AURKB PRKRA PIK3C2A CLK3 EXOSC10 TPR PKM PRAG1 CKB GAK STK32A CDK11B RPS6KA1 EIF2AK1 CSK AURKA PHKG1 PDK1 TRRAP DTYMK CKS1B PGM2L1 CHEK1 STK31 VRK2 PGK1 PRKDC PDK2 NOL9 CDK12 TSSK2 BUB1B CDK7 OXSR1 WNK1 CDK15 TRIO SBK3 COASY IPMK PIKFYVE PLXNA4 CKMT2 MAGI3 PIK3C3 FXN CSNK2B PLK4 CDK9 BRAF CDK10 WEE1 IPPK WEE2 SMG1 CDK18 AAK1 TP53RK MAPK14 PFKFB1 HASPIN SRM PRKAA1 IDNK MAST3 CDK13 EIF2AK3 CDC7 CHKA ALK FLT4 PDPK1 CDK2 PLK1 CDK1
